Paper: PMC12841389
Source: Rummagene, which extracts columns of genes from supplementary tables. Genes are given as human symbols even where the study used another organism, and not in the table's order.

Column: genes-17-00056.nxml-Table_3-Disease
Genes (4): PMP22, EGR2, MPZ, PRX

Column: genes-17-00056.nxml-Table_3-Genes
Genes (5): PMP22, PRX, GJB1, MFN2, TTR
